Paper: PMC4410302
Source: Rummagene, which extracts columns of genes from supplementary tables. Genes are given as human symbols even where the study used another organism, and not in the table's order.

Column: main.nxml--Variable
Caption: excluded. Overall, 28 candidate biomarkers were identified from the remaining 26 publications for validation (**Table 1**)  Candidate prognostic biomarkers identified in the literature searchSomatic mutationsVHL (loss of function+ mutations)VHL (somatic mutations)PBRM1BAP1SETD2TP53
Genes (5): BAP1, PBRM1, SETD2, TP53, VHL
